Paper: PMC2950312
Source: Rummagene, which extracts columns of genes from supplementary tables. Genes are given as human symbols even where the study used another organism, and not in the table's order.

Column: v1.xml-Table_2-Gene
Genes (15): AFF1 BMPR1B CD86 DAG1 ESR1 GOLGA7 IL1A KMT5A KRAS KRT81 MATR3 RYR3 TMEM260 TOGARAM1 USP9X

Column: v1.xml-Table_3-Gene
Genes (6): DDX20 DICER1 GEMIN4 RAN TNRC6B XPO5
